Source: Rummagene, which extracts columns of genes from supplementary tables. Genes are given as human symbols even where the study used another organism, and not in the table's order.

Genes (9): ABCC8 ADA2 CCT4 GRHL3 IFT172 PER1 PLK3 PRY RUSF1
Column: mmc1.pdf-8-NCL

Paper: PMC11186970
